Gene lists read by software from the paper's tables and supplementary files (Rummagene). Names were converted to human gene symbols, whatever the organism studied; row order is not kept.

Genes (6): TNFSF13, IL7, IL4, CSF2, IL20, IL18
Column: 41540_2024_Article_333.nxml-Table_1-Cytokine

Genes (21): GRAP, INPP5D, SOS1, EPHB3, RASA1, AXL, EPHB1, AXIN1, NCK2, MAPK7, MAP2K6, PTEN, SMAD4, PTPN11, NEDD4, ACP1, NCK1, FGFR1, GRB7, PDPK1, KIT
Column: 41540_2024_333_MOESM2_ESM.xls-PTM_phos_cancer_high_critic-Gene_Name

Paper: PMC10799883
